Source: Rummagene, which extracts columns of genes from supplementary tables. Genes are given as human symbols even where the study used another organism, and not in the table's order.

Genes (13): BCL2, CASP1, CCR1, CCR5, CD22, CSF1R, LTB4R, MAPK14, NLRP3, PSMB9, SELL, STAT1, TLR4
Column: main.nxml--Human_Gene_Name
Caption: and full name of the genes and orthologs details were retrieved and given in **Table 2**  Molecular attributes of human immune responsive genes and their orthologsTLR4STAT1SELLPSMB9CD22CCR1CCR5LTB4RMAPK14CSF1RBCL2CASP1NLRP3

Genes (1200): A2M, ABCB5, ABHD16A, ABL1, ABR, ACADS, ACADVL, ACAN, ACP5, ACTA1, ACTL6B, ACTR2, ACTR3, ADAMTS4, ADH1B, ADRB2, AFP, AGTR1, AIM2, AIP, AJUBA, AKAP5, AKT1, AKT2, ALK, AMBP, AMOT, ANGPT2, ANKRD17, ANKRD2, ANKRD28, ANKS1B, ANXA11, ANXA2, AP2A1, AP2M1, APLP1, APOA1, APOA5, APP, APRT, AR, ARAF, ARFGAP3, ARHGAP9, ARID3A, ARL6IP5, ARNT, ARPC2, ARRB1, ARRB2, ATF2, ATF6, ATG16L1, ATG9A, ATM, ATP1B1, ATP2A2, ATP2A3, ATP4A, ATP5F1B, ATP6V0B, ATP7B, ATXN3, AUP1, AURKA, AXIN1, B2M, BABAM2, BAD, BAG1, BAG2, BAG3, BAG6, BAK1, BANP, BARD1, BATF, BAX, BBC3, BCAP31, BCCIP, BCL10, BCL2, BCL2L1, BCL2L11, BCL3, BCL6, BECN1, BICD1, BID, BIK, BIRC3, BLK, BLM, BLNK, BMF, BMX, BNIP2, BNIPL, BRCA1, BRD4, BRD7, BST1, BST2, BTK, BTRC, C1QA, C1QB, C1QC, C1S, CAB39L, CACYBP, CALM1, CALM2, CALM3, CALR, CAMK2D, CAMKK2, CAND1, CAPNS1, CAPZA1, CAPZB, CARD11, CARTPT, CASK, CASP1, CASP10, CASP14, CASP4, CASP8, CAV1, CBL, CCDC47, CCDC8, CCDC85B, CCDC97, CCL20, CCNB2, CCND1, CCND2, CCND3, CCNI, CCNO, CCR5, CCR6, CCT7, CD14, CD163, CD19, CD1A, CD2, CD22, CD226, CD36, CD4, CD40, CD44, CD58, CD63, CD74, CD79A, CD79B, CD81, CD82, CD9, CDC20, CDC25A, CDC25B, CDC25C, CDC27, CDC40, CDC42, CDC5L, CDK1, CDK14, CDK2, CDK4, CDK6, CDK7, CDKN1A, CDKN1B, CDKN2C, CEACAM1, CEACAM5, CEACAM6, CEACAM7, CEACAM8, CEBPA, CEBPB, CELF3, CENPB, CENPC, CEP152, CEP164, CEP290, CEP57, CEP70, CFH, CFLAR, CFTR, CHEK2, CHFR, CHGB, CHRD, CHUK, CIITA, CIZ1, CKS1B, CKS2, CLEC3B, CLEC4G, CLEC4M, CLEC7A, CLINT1, CNBP, COL4A5, COPB1, COPG1, COPS2, COPS3, COPS4, COPS5, COPS6, COPS7B, COPS8, CPNE6, CPVL, CR2, CREB1, CREBBP, CRELD2, CRMP1, CRP, CRYAB, CSF1, CSF1R, CSNK1D, CSNK2A1, CSNK2A3, CSNK2B, CST9L, CTBP1, CTBP2, CTNNB1, CTNNBL1, CTSB, CUEDC2, CUL1, CUL2, CUL3, CUL4A, CUL5, CUL7, CX3CL1, CXCR4, CXXC1, CYLD, CYTH1, CZIB, DAB1, DAXX, DCBLD2, DCN, DDB1, DEAF1, DGAT1, DHX33, DIABLO, DLG4, DMWD, DNAAF5, DNAJA1, DNM2, DOCK7, DOK4, DOT1L, DTX3L, DUSP1, DUSP10, DUSP16, DUSP29, DUSP4, DUSP6, DUSP9, DYNC1H1, DYNC1I1, DYNLL1, E2F1, E2F4, ECT2, EDARADD, EEF1A1, EEF2, EGFR, EGLN3, EIF1AD, EIF2AK2, EIF4G1, ELANE, ELAVL1, ELF4, ELOB, ELOC, EMCN, ENO1, ENOX1, EP300, EPB42, EPOR, EPS8, ERAP1, ERG28, ERLIN1, ERN1, ESR1, ETV6, EXOC5, EXT2, EZH2, EZR, F2, FAAP24, FADD, FAF1, FAF2, FAIM2, FANCA, FANCD2, FAS, FASLG, FATE1, FBN3, FBXO21, FBXO32, FBXW8, FCER1G, FCHO1, FGF2, FHL2, FKBP8, FLNA, FMNL1, FN1, FOS, FOXG1, FOXP3, FSCN1, FSHR, FUBP1, FYN, GAB1, GABARAPL1, GABARAPL2, GADD45A, GAPDH, GATA1, GATA3, GBP1, GCLM, GCSH, GDF15, GDF9, GFAP, GIGYF2, GIMAP1-GIMAP5, GIMAP5, GJB2, GLIS2, GMFB, GMNN, GNAI3, GNB2, GNB5, GNLY, GP1BB, GP6, GPS1, GRAP2, GRB2, GREB1, GRIP1, GSK3B, GSPT1, GSTK1, GSTM3, GSTO1, GSTP1, GTF2A1, GTF2B, GTPBP1, GTPBP2, GULP1, GZMB, H2AX, H3-3A, H3-3B, H4C1, H4C11, H4C12, H4C13, H4C14, H4C15, H4C16, H4C2, H4C3, H4C4, H4C5, H4C6, H4C8, H4C9, HACE1, HADH, HADHB, HAGH, HARS2, HCLS1, HCRT, HDAC1, HDAC11, HDAC2, HDAC3, HDAC4, HDAC5, HDAC6, HDAC7, HDGF, HERPUD1, HGS, HHEX, HIF1A, HIRA, HIVEP1, HLA-A, HLA-B, HLA-C, HLA-DMA, HLA-DMB, HLA-DQA1, HLA-DRA, HLA-DRB1, HLA-DRB5, HLA-E, HLA-G, HMGB2, HMGXB3, HNRNPA2B1, HNRNPC, HNRNPK, HNRNPL, HOXA1, HOXC11, HOXD8, HPD, HSD11B1, HSP90AA1, HSP90AB1, HSPA1L, HSPA2, HSPA4, HSPA4L, HSPA5, HSPA8, HSPA9, HSPB1, HTRA2, ICAM1, ICAM3, ID3, IER3, IFI16, IFI35, IFIH1, IFITM1, IFNAR1, IFNAR2, IFNGR1, IFT54, IGBP1, IGF1R, IGF2R, IGSF21, IKBKB, IKZF1, IKZF2, IKZF3, IL12RB2, IL13RA1, IL15, IL16, IL17RA, IL18, IL18BP, IL18R1, IL18RAP, IL1A, IL1B, IL1R1, IL1R2, IL1RAP, IL1RN, IL24, IL27RA, IL2RB, IL2RG, IL32, IL33R, IL37, IL4R, IL6, IL6R, IL6ST, IL7, ILK, ING5, INPP5D, INTS6L, IPO7, IQGAP1, IQSEC1, IRAK1, IRAK2, IRAK3, IRAK4, IRF1, IRF3, IRF5, IRF6, IRF7, IRF8, IRF9, IRS1, IRS2, ISG15, ITGA2B, ITGA6, ITGAD, ITGAL, ITGAM, ITGAV, ITGB1, ITGB2, ITGB3, ITPR1, JAK1, JAK2, JAK3, JAM3, JUN, KARS1, KASH5, KAT2B, KAT5, KAT6A, KCNJ2, KCNQ1, KCTD5, KDM1A, KIAA1958, KIR2DL4, KIT, KLC2, KLHL23, KLRC1, KLRC2, KLRD1, KMT2A, KMT2C, KNG1, KPNA1, KRAS, KRT40, KRT8, LAMTOR5, LAT, LBP, LCK, LDLR, LDOC1, LEPR, LGMN, LMO2, LONRF1, LRIF1, LRPPRC, LRRC59, LRRK1, LRRK2, LSM2, LTF, LTN1, LY96, LYAR, LYN, MAFB, MAGEA11, MAL, MAP1LC3A, MAP1S, MAP2K3, MAP2K4, MAP2K6, MAP3K11, MAP3K3, MAP3K5, MAP3K7, MAP3K8, MAPK1, MAPK11, MAPK14, MAPK3, MAPK6, MAPK8, MAPK8IP1, MAPKAPK2, MAPKAPK3, MAPKAPK5, MAPRE1, MARCKSL1, MASP1, MASP2, MAT2A, MATK, MAVS, MAZ, MBD4, MBP, MC4R, MCL1, MCM5, MCM6, MCM7, MCUB, MDFI, MDM2, MDM4, MEDAG, MEF2C, MEF2D, METTL23, MEX3D, MGMT, MIA2, MIDEAS, MKNK1, MKNK2, MOAP1, MOB1A, MOB3B, MOGS, MS4A1, MSH2, MSN, MSR1, MT-CO2, MTA2, MTPN, MUC12, MUC4, MUC7, MUL1, MX1, MYB, MYD88, MYEF2, MYH9, MYL12A, N4BP2, NCF2, NCOA1, NCOA2, NCOA3, NCOA6, NCOR1, NCOR2, NEB, NEDD4, NEDD8, NFATC1, NFE2L2, NFKB1, NFKB2, NFKBIA, NFKBIB, NGFR, NKD2, NLRC3, NLRC4, NLRC5, NLRP1, NLRP3, NME4, NMI, NOD1, NOD2, NONO, NOS2, NOTCH1, NOX5, NPM1, NR0B2, NR2C2, NR4A1, NRBP1, NTN4, NTRK1, NTRK2, NUAK1, NUCLEOLIN, NUDT5, NUP42, OBSL1, OPTN, OR10J1, OTUB1, OTUB2, P4HA1, P4HB, PAFAH1B3, PAK5, PAK6, PARP1, PAX5, PAXIP1, PCBP1, PCBP2, PCMT1, PCNA, PDCD11, PDCD6, PDE4DIP, PDHB, PDHX, PDIA2, PDIA3, PDLIM7, PDPK1, PEBP1, PELI1, PELI2, PEX2, PFN2, PGAM5, PGD, PGR, PGRMC1, PHC2, PHKA1, PHOSPHO2-KLHL23, PIAS1, PIAS4, PIK3R1, PIK3R3, PIM1, PIN1, PIR, PKM, PKN1, PLAGL1, PLAUR, PLCB2, PLCG1, PLEKHF2, PLEKHO1, PLG, PLSCR1, PMAIP1, PML, PMP22, PODXL, PODXL2, POLR2A, POLR2J, POMP, POR, POT1, PPARG, PPFIA1, PPFIBP1, PPIA, PPIB, PPM1B, PPM1G, PPP1CA, PPP1CC, PPP2CB, PPP2R1A, PPP2R2B, PPP3R2, PPP4C, PPP4R1, PPP4R3A, PRAF2, PRAM1, PRF1, PRKCA, PRKCD, PRKCI, PRKCQ, PRKCSH, PRKCZ, PRKN, PRLR, PRMT1, PRPF40A, PRPF8, PRTN3, PSEN1, PSMA1, PSMA3, PSMA4, PSMA5, PSMA6, PSMA7, PSMB1, PSMB5, PSMB6, PSMB7, PSMB8, PSMB9, PSMC2, PSMC3, PSMC5, PSMD13, PSMD2, PSMD4, PSME1, PSME2, PSMG3, PTK2, PTK2B, PTK6, PTPN11, PTPN13, PTPN2, PTPN6, PTPN7, PTPRC, PTPRR, PUF60, PUM1, PXN, PYCARD, PYHIN1, RAB17, RAB1A, RAB27A, RAB5C, RAB7A, RABGAP1, RAC1, RACK1, RAD21, RAD51, RAD9A, RAF1, RAI1, RANBP9, RAP1A, RARA, RASA1, RB1, RBBP4, RBCK1, RBL2, RBM18, RBM48, RBMX, RBX1, RCAN1, RCC2, RCN2, RCOR1, RDX, REL, RELA, RELB, RFLNB, RFX5, RFXANK, RGS3, RIF1, RIGI, RIPK1, RIPK2, RNF111, RNF125, RNF126, RNF144B, RNF20, RNF216, RNF31, RNF4, RNF7, RPA3, RPL18, RPL18A, RPL22, RPL35, RPL41, RPL7A, RPS10, RPS16, RPS2, RPS25, RPS4X, RPS6KA3, RPS6KA4, RPS6KA5, RPS9, RRAGC, RRP1B, RTN4, RUNX1, RUNX1T1, RUNX2, RUNX3, RUVBL1, RUVBL2, RXRA, S100A11, S100A8, S100A9, SAP25, SATB1, SBF1, SDCBP, SDF4, SELE, SELL, SELP, SERPINB8, SERPINB9, SERPING1, SERTAD1, SET, SETDB1, SGTA, SH2D1A, SH2D2A, SH2D4A, SH3GL2, SHB, SHC1, SHMT2, SIAH1, SIAH2, SIGIRR, SIGLEC7, SIN3A, SIN3B, SIPA1, SIRT6, SIRT7, SKP1, SKP2, SLAMF6, SLC25A11, SLC25A47, SLX4, SMAD2, SMAD3, SMAD4, SMAD7, SMARCA4, SMARCC2, SNAPIN, SNCA, SNRNP200, SNTB2, SOCS1, SOCS2, SOCS3, SOD1, SOS1, SP1, SP100, SP110, SPAG9, SPHK1, SPI1, SPNS1, SPRED1, SPRY2, SPTAN1, SPTB, SPTBN1, SQSTM1, SRC, SRGN, STAB2, STAP2, STAT1, STAT2, STAT3, STAT5B, STAT6, STING1, STK11IP, STK39, STK4, STRADB, STUB1, SUGT1, SUMO1, SUMO3, SUPT20H, SUPT6H, SUV39H1, SYK, TAB1, TAB2, TAB3, TAF5L, TAF9, TAGLN, TAGLN2, TALDO1, TANK, TAP1, TAP2, TAPBP, TBC1D4, TBK1, TBL1XR1, TBP, TBX2, TBX21, TBX3, TCAP, TCF20, TCF4, TDP2, TEAD1, TERF1, TERF2, TERF2IP, TERT, TES, TFAP4, TFDP1, TFF1, TFR2, TGFBR1, TGFBR2, TGIF1, THNSL2, THOC5, TICAM1, TICAM2, TIFA, TIMP1, TIRAP, TJP2, TK1, TLE1, TLE4, TLE5, TLK2, TLN2, TLR1, TLR2, TLR3, TLR4, TLR5, TMED7-TICAM2, TMEM63B, TMX1, TNF, TNFAIP3, TNFAIP6, TNFRSF10A, TNFRSF10B, TNFRSF10C, TNFRSF10D, TNFRSF13B, TNFRSF13C, TNFRSF17, TNFRSF1A, TNFRSF1B, TNFRSF4, TNFRSF9, TNFSF10, TNFSF12, TNFSF12-TNFSF13, TNFSF13, TNFSF13B, TNFSF4, TNFSF9, TOLLIP, TOM1, TOMM20, TOPORS, TP53, TP63, TRADD, TRAF1, TRAF2, TRAF3, TRAF3IP2, TRAF4, TRAF5, TRAF6, TRAFD1, TRAIP, TRAK2, TRIM15, TRIM17, TRIM21, TRIM25, TRIM27, TRIM28, TRIM38, TRIM69, TRMT2A, TRMT61B, TRPC1, TRPC5, TRPC7, TRRAP, TSC1, TSPAN6, TTLL5, TUBA1A, TUBA3C, TUBA3D, TUBA4A, TUBB, TUBB2B, TUBB6, TUBGCP3, TXN, TXNDC11, UBASH3B, UBB, UBC, UBE2B, UBE2D1, UBE2D2, UBE2D3, UBE2E1, UBE2F, UBE2I, UBE2M, UBE2U, UBE2V1, UBE3A, UBOX5, UBQLN1, UBQLN2, UBR4, UBR5, UBTD1, UCHL1, UGT2B10, UNC119, USF2, USP10, USP11, USP13, USP2, USP3, USP39, USP4, VAC14, VAV1, VAV2, VCAN, VCP, VDAC1, VDR, VHL, VNN2, VPS35, WDFY3, WDR73, WIZ, XK, XPO1, YAP1, YARS1, YES1, YJU2B, YTHDF1, YWHAB, YWHAQ, YWHAZ, YY1AP1, ZBTB16, ZBTB32, ZDHHC17, ZFP36L1, ZFYVE9, ZMYND11, ZNF135, ZNF142, ZNF281, ZNF490, ZNF675, ZNHIT1
Column: mmc2.xlsx-Sheet1-Unnamed_1
Caption: Supplementary material 2

Genes (35): ACE2, BIRC3, CCL20, CXCL1, CXCL3, CXCL5, DPP4, ENPEP, FGF1, FOXO1, ICAM1, IFI27, IFIH1, IL17A, IL1B, IL6, IRAK2, IRF7, IRF9, LCN2, MMP9, MX1, OAS1, PML, SAA1, SAA2, SERPINB1, STAT1, TLR1, TLR2, TMPRSS2, TNF, TNFAIP3, VEGFA, XAF1
Column: mmc1.docx-0-Gene
Caption: Supplementary material 1

Paper: PMC7410791
